Source: Rummagene, which extracts columns of genes from supplementary tables. Genes are given as human symbols even where the study used another organism, and not in the table's order.

Genes (5): CALCA, IL13, IL17A, IL4, TSLP
Column: mmc1.xlsx-Figure_3_D-Unnamed_0

Genes (7): CALCA, IL10, IL13, IL17A, IL4, IL6, TSLP
Column: mmc1.xlsx-Figure_3_E-Unnamed_0

Paper: PMC11407077
